Paper: PMC11134959
Gene lists read by software from the paper's tables and supplementary files (Rummagene). Names were converted to human gene symbols, whatever the organism studied; row order is not kept.

Column: 12943_2024_2022_MOESM2_ESM.xlsx-Table_S5_GSEA_gene_signatures-Unnamed_2
Genes (8): ABCA1 ACD ADAM8 AGO1 ALDH1A3 ANAPC1 AREG BSG

Column: 12943_2024_2022_MOESM2_ESM.xlsx-Table_S5_GSEA_gene_signatures-Unnamed_3
Genes (8): ABI1 AGO1 AGO3 ANAPC10 AOPEP BMP15 BSG BST1

Column: 12943_2024_2022_MOESM2_ESM.xlsx-Table_S5_GSEA_gene_signatures-Unnamed_4
Genes (8): ACVR1B AGO3 AGO4 ANAPC11 BMP5 BST1 C1QBP CCN2

Column: 12943_2024_2022_MOESM2_ESM.xlsx-Table_S5_GSEA_gene_signatures-Unnamed_5
Genes (8): ACVR2A AGO4 ANAPC15 BMP7 C1QBP C3AR1 CCND1 CDK4

Column: 12943_2024_2022_MOESM2_ESM.xlsx-Table_S5_GSEA_gene_signatures-Unnamed_6
Genes (8): ADGRE1 ANAPC1 ANAPC16 BMP8B C3AR1 C5AR1 CD44 CDK6

Column: 12943_2024_2022_MOESM2_ESM.xlsx-Table_S5_GSEA_gene_signatures-Unnamed_7
Genes (8): ADM ANAPC10 ANAPC2 C5AR1 C5AR2 CCL11 CDKN1A CDKN2A

Column: 12943_2024_2022_MOESM2_ESM.xlsx-Table_S5_GSEA_gene_signatures-Unnamed_8
Genes (8): ADORA2B ANAPC11 ANAPC4 C5AR2 CAMK1D CCL17 CDKN1C CDKN2B

Column: 12943_2024_2022_MOESM2_ESM.xlsx-Table_S5_GSEA_gene_signatures-Unnamed_9
Genes (8): ADRM1 ANAPC15 ANAPC5 CAMK1D CCL1 CCL20 CDKN2A CDKN2C

Column: 12943_2024_2022_MOESM2_ESM.xlsx-Table_S5_GSEA_gene_signatures-Unnamed_10
Genes (8): AHR ANAPC16 ANAPC7 CCL1 CCL11 CCL24 CDKN2B CDKN2D

Column: 12943_2024_2022_MOESM2_ESM.xlsx-Table_S5_GSEA_gene_signatures-Unnamed_11
Genes (9): ANAPC2 APLNR C3 CCL11 CCL13 CCL28 CCNA1 CDKN2D E2F1

Column: 12943_2024_2022_MOESM2_ESM.xlsx-Table_S5_GSEA_gene_signatures-Unnamed_12
Genes (8): ANAPC4 AQP9 CCL13 CCL14 CCNA2 CITED2 CMTM8 E2F2

Column: 12943_2024_2022_MOESM2_ESM.xlsx-Table_S5_GSEA_gene_signatures-Unnamed_13
Genes (8): ANAPC5 ATP2A2 CCL14 CCL15 CDC16 CLTB CRLF1 E2F3

Column: 12943_2024_2022_MOESM2_ESM.xlsx-Table_S5_GSEA_gene_signatures-Unnamed_14
Genes (8): ANAPC7 ATP2B1 CCL15 CCL16 CDC23 COL1A2 CRLF2 ERF

Column: 12943_2024_2022_MOESM2_ESM.xlsx-Table_S5_GSEA_gene_signatures-Unnamed_15
Genes (8): ASF1A ATP2C1 CCL16 CCL17 CDC26 CREG1 CSF3 ETS1

Column: 12943_2024_2022_MOESM2_ESM.xlsx-Table_S5_GSEA_gene_signatures-Unnamed_16
Genes (8): ATM AXL CCL17 CCL18 CDC27 CRYAB CTF1 ETS2

Column: 12943_2024_2022_MOESM2_ESM.xlsx-Table_S5_GSEA_gene_signatures-Unnamed_17
Genes (8): BDKRB1 BMI1 CCL18 CCL19 CDK2 CX3CL1 CXCL14 ID1

Column: 12943_2024_2022_MOESM2_ESM.xlsx-Table_S5_GSEA_gene_signatures-Unnamed_18
Genes (8): BEST1 CABIN1 CCL19 CCL2 CDK4 CXCL13 CYP1B1 MAPK1

Column: 12943_2024_2022_MOESM2_ESM.xlsx-Table_S5_GSEA_gene_signatures-Unnamed_19
Genes (8): BST2 CBX2 CCL2 CCL20 CDK6 CXCL14 EIF2S2 MAPK3

Column: 12943_2024_2022_MOESM2_ESM.xlsx-Table_S5_GSEA_gene_signatures-Unnamed_20
Genes (7): BTG2 CBX4 CCL20 CCL21 CDKN1A ESM1 MDM2

Column: 12943_2024_2022_MOESM2_ESM.xlsx-Table_S5_GSEA_gene_signatures-Unnamed_21
Genes (8): C3AR1 CBX6 CCL21 CCL22 CDKN1B CXCL16 F3 MDM4

Column: 12943_2024_2022_MOESM2_ESM.xlsx-Table_S5_GSEA_gene_signatures-Unnamed_22
Genes (7): C5AR1 CBX8 CCL22 CCL23 CDKN2A CXCL17 FILIP1L

Column: 12943_2024_2022_MOESM2_ESM.xlsx-Table_S5_GSEA_gene_signatures-Unnamed_23
Genes (7): CALCRL CCL23 CCL24 CCNA1 CDKN2B CXCL5 FN1

Column: 12943_2024_2022_MOESM2_ESM.xlsx-Table_S5_GSEA_gene_signatures-Unnamed_24
Genes (8): CCL17 CCL24 CCL25 CCNA2 CDKN2C EDN1 GSN MOV10

Column: 12943_2024_2022_MOESM2_ESM.xlsx-Table_S5_GSEA_gene_signatures-Unnamed_25
Genes (8): CCL2 CCL25 CCL26 CCNE1 CDKN2D EGF GUK1 RB1

Column: 12943_2024_2022_MOESM2_ESM.xlsx-Table_S5_GSEA_gene_signatures-Unnamed_26
Genes (8): CCL20 CCL26 CCL3 CCNE2 CEBPB FAM3B HBS1L RPS27A

Column: 12943_2024_2022_MOESM2_ESM.xlsx-Table_S5_GSEA_gene_signatures-Unnamed_27
Genes (8): CCL22 CCL3 CCL3L1 CDC16 CXCL8 FAS HPS5 SP1

Column: 12943_2024_2022_MOESM2_ESM.xlsx-Table_S5_GSEA_gene_signatures-Unnamed_28
Genes (8): CCL24 CCL3L1 CCL3L3 CDC23 EHMT1 FLT3 HSPA2 TFDP1

Column: 12943_2024_2022_MOESM2_ESM.xlsx-Table_S5_GSEA_gene_signatures-Unnamed_29
Genes (8): CCL3L3 CCL4 CCL5 CDC26 EHMT2 GDF6 HTATIP2 TFDP2

Column: 12943_2024_2022_MOESM2_ESM.xlsx-Table_S5_GSEA_gene_signatures-Unnamed_30
Genes (8): CCL4 CCL5 CCL7 CDC27 FOS GDF7 IFI16 TNRC6A

Column: 12943_2024_2022_MOESM2_ESM.xlsx-Table_S5_GSEA_gene_signatures-Unnamed_31
Genes (8): CCL5 CCL7 CCR7 CDK2 FZR1 ICAM1 IFNG TNRC6B

Column: 12943_2024_2022_MOESM2_ESM.xlsx-Table_S5_GSEA_gene_signatures-Unnamed_32
Genes (8): CCL7 CCL8 CCRL2 CDK4 H2AB1 IFNE IGFBP1 TNRC6C

Column: 12943_2024_2022_MOESM2_ESM.xlsx-Table_S5_GSEA_gene_signatures-Unnamed_33
Genes (8): CCL8 CCR7 CD14 CDK6 H2AC14 IGFBP2 IGFBP7 TP53

Column: 12943_2024_2022_MOESM2_ESM.xlsx-Table_S5_GSEA_gene_signatures-Unnamed_34
Genes (8): CCR7 CD300H CD40 CDKN1A H2AC18 IGFBP3 IL12A UBA52

Column: 12943_2024_2022_MOESM2_ESM.xlsx-Table_S5_GSEA_gene_signatures-Unnamed_35
Genes (8): CD177 CD48 CD74 CDKN1B H2AC19 IGFBP4 IL15 UBB

Column: 12943_2024_2022_MOESM2_ESM.xlsx-Table_S5_GSEA_gene_signatures-Unnamed_36
Genes (8): CD300H CD55 CDKN2A CKLF H2AC20 IGFBP5 IL18 UBC

Column: 12943_2024_2022_MOESM2_ESM.xlsx-Table_S5_GSEA_gene_signatures-Unnamed_37
Genes (7): CD69 CD74 CDKN2B CSF3R H2AC4 IGFBP6 IL1RN

Column: 12943_2024_2022_MOESM2_ESM.xlsx-Table_S5_GSEA_gene_signatures-Unnamed_38
Genes (7): CD70 CD99 CDKN2C CX3CL1 H2AC6 IGFBP7 IL2

Column: 12943_2024_2022_MOESM2_ESM.xlsx-Table_S5_GSEA_gene_signatures-Unnamed_39
Genes (7): CD82 CD99L2 CDKN2D CXADR H2AC7 IGSF3 IL33

Column: 12943_2024_2022_MOESM2_ESM.xlsx-Table_S5_GSEA_gene_signatures-Unnamed_40
Genes (7): CDKN1A CEBPB CKLF CXCL1 H2AC8 IL7 ING1

Column: 12943_2024_2022_MOESM2_ESM.xlsx-Table_S5_GSEA_gene_signatures-Unnamed_41
Genes (7): CHST2 CSF3R CXCL10 CXCL8 H2AJ IRF5 LIF

Column: 12943_2024_2022_MOESM2_ESM.xlsx-Table_S5_GSEA_gene_signatures-Unnamed_42
Genes (7): CLEC5A CX3CL1 CXCL11 E2F1 H2AX IRF7 LTB

Column: 12943_2024_2022_MOESM2_ESM.xlsx-Table_S5_GSEA_gene_signatures-Unnamed_43
Genes (7): CMKLR1 CXADR CXCL13 E2F2 H2AZ2 ISG15 MSTN

Column: 12943_2024_2022_MOESM2_ESM.xlsx-Table_S5_GSEA_gene_signatures-Unnamed_44
Genes (7): CSF1 CXCL1 CXCL2 E2F3 H2BC1 MAP1LC3B NAMPT

Column: 12943_2024_2022_MOESM2_ESM.xlsx-Table_S5_GSEA_gene_signatures-Unnamed_45
Genes (7): CSF3 CXCL10 CXCL3 EED H2BC10 MAP2K3 PGLYRP1

Column: 12943_2024_2022_MOESM2_ESM.xlsx-Table_S5_GSEA_gene_signatures-Unnamed_46
Genes (7): CSF3R CXCL11 CXCL5 EHMT1 H2BC11 MDM2 SCG2

Column: 12943_2024_2022_MOESM2_ESM.xlsx-Table_S5_GSEA_gene_signatures-Unnamed_47
Genes (6): CX3CL1 CXCL13 CXCL6 EHMT2 H2BC12 MMP1

Column: 12943_2024_2022_MOESM2_ESM.xlsx-Table_S5_GSEA_gene_signatures-Unnamed_48
Genes (7): CXCL10 CXCL2 CXCL8 EP400 GMNN H2BC12L NDN

Column: 12943_2024_2022_MOESM2_ESM.xlsx-Table_S5_GSEA_gene_signatures-Unnamed_49
Genes (7): CXCL11 CXCL3 CXCL9 ERF H2BC13 NME2 THPO

Column: 12943_2024_2022_MOESM2_ESM.xlsx-Table_S5_GSEA_gene_signatures-Unnamed_50
Genes (7): CXCL5 CXCL6 CXCR1 ETS1 H2BC14 NRG1 TNFSF10

Column: 12943_2024_2022_MOESM2_ESM.xlsx-Table_S5_GSEA_gene_signatures-Unnamed_51
Genes (7): CXCL6 CXCL8 CXCR2 ETS2 H2BC15 OPTN TNFSF13

Column: 12943_2024_2022_MOESM2_ESM.xlsx-Table_S5_GSEA_gene_signatures-Unnamed_52
Genes (7): CXCL8 CXCL9 DAPK2 EZH2 H2BC17 PEA15 VEGFB

Column: 12943_2024_2022_MOESM2_ESM.xlsx-Table_S5_GSEA_gene_signatures-Unnamed_53
Genes (7): CXCL9 CXCR6 DNM1L FOS H2BC21 RAB13 WNT2

Column: 12943_2024_2022_MOESM2_ESM.xlsx-Table_S5_GSEA_gene_signatures-Unnamed_54
Genes (7): CXCR1 CYBB DPP4 FZR1 H2BC26 RAB31 WNT7A

Column: 12943_2024_2022_MOESM2_ESM.xlsx-Table_S5_GSEA_gene_signatures-Unnamed_55
Genes (6): CXCR2 DCBLD2 EDN1 H1-0 H2BC3 RAB5B

Column: 12943_2024_2022_MOESM2_ESM.xlsx-Table_S5_GSEA_gene_signatures-Unnamed_56
Genes (6): DAPK2 EBI3 EDN2 H1-1 H2BC4 RABGGTA

Column: 12943_2024_2022_MOESM2_ESM.xlsx-Table_S5_GSEA_gene_signatures-Unnamed_57
Genes (6): DNM1L EDN1 EDN3 H1-2 H2BC5 RAC1

Column: 12943_2024_2022_MOESM2_ESM.xlsx-Table_S5_GSEA_gene_signatures-Unnamed_58
Genes (6): DPP4 EIF2AK2 FCER1G H1-3 H2BC6 RBL2

Column: 12943_2024_2022_MOESM2_ESM.xlsx-Table_S5_GSEA_gene_signatures-Unnamed_59
Genes (6): EDN1 EMP3 GBF1 H1-4 H2BC7 RGL2

Column: 12943_2024_2022_MOESM2_ESM.xlsx-Table_S5_GSEA_gene_signatures-Unnamed_60
Genes (6): EDN2 EREG H1-5 H2BC8 IL1B RHOB

Column: 12943_2024_2022_MOESM2_ESM.xlsx-Table_S5_GSEA_gene_signatures-Unnamed_61
Genes (6): EDN3 F3 H2AB1 H2BC9 IL23A RRAS

Column: 12943_2024_2022_MOESM2_ESM.xlsx-Table_S5_GSEA_gene_signatures-Unnamed_62
Genes (6): EMP2 FFAR2 H2AC14 H3-3A ITGA1 S100A11

Column: 12943_2024_2022_MOESM2_ESM.xlsx-Table_S5_GSEA_gene_signatures-Unnamed_63
Genes (6): FCER1G FPR1 H2AC18 H3-3B ITGA9 SERPINB2

Column: 12943_2024_2022_MOESM2_ESM.xlsx-Table_S5_GSEA_gene_signatures-Unnamed_64
Genes (6): FUT4 FZD5 H2AC19 H3C1 ITGB2 SERPINE1

Column: 12943_2024_2022_MOESM2_ESM.xlsx-Table_S5_GSEA_gene_signatures-Unnamed_65
Genes (6): FUT7 GABBR1 H2AC20 H3C10 JAM3 SMPD1

Column: 12943_2024_2022_MOESM2_ESM.xlsx-Table_S5_GSEA_gene_signatures-Unnamed_66
Genes (6): GBF1 GCH1 H2AC4 H3C11 JAML SMURF2

Column: 12943_2024_2022_MOESM2_ESM.xlsx-Table_S5_GSEA_gene_signatures-Unnamed_67
Genes (6): GNA15 GP2 H2AC6 H3C12 LBP SOD1

Column: 12943_2024_2022_MOESM2_ESM.xlsx-Table_S5_GSEA_gene_signatures-Unnamed_68
Genes (6): GNAI3 H2AC7 H3C13 IL1A LGALS3 SPARC

Column: 12943_2024_2022_MOESM2_ESM.xlsx-Table_S5_GSEA_gene_signatures-Unnamed_69
Genes (6): GP1BA H2AC8 H3C14 IL1B MCU STAT1

Column: 12943_2024_2022_MOESM2_ESM.xlsx-Table_S5_GSEA_gene_signatures-Unnamed_70
Genes (6): GPC3 H2AJ H3C15 IL1R1 MDK TES

Column: 12943_2024_2022_MOESM2_ESM.xlsx-Table_S5_GSEA_gene_signatures-Unnamed_71
Genes (5): GPR132 H2AX H3C2 IL23A TFAP2A

Column: 12943_2024_2022_MOESM2_ESM.xlsx-Table_S5_GSEA_gene_signatures-Unnamed_72
Genes (6): GPR183 H2AZ2 H3C3 IRAK4 MOSPD2 TGFB1I1

Column: 12943_2024_2022_MOESM2_ESM.xlsx-Table_S5_GSEA_gene_signatures-Unnamed_73
Genes (6): H2BC1 H3C4 HAS2 ITGA1 MPP1 THBS1

Column: 12943_2024_2022_MOESM2_ESM.xlsx-Table_S5_GSEA_gene_signatures-Unnamed_74
Genes (6): H2BC10 H3C6 HBEGF ITGA9 NCKAP1L TNFAIP2

Column: 12943_2024_2022_MOESM2_ESM.xlsx-Table_S5_GSEA_gene_signatures-Unnamed_75
Genes (6): H2BC11 H3C7 HIF1A ITGB2 NOD2 TNFAIP3

Column: 12943_2024_2022_MOESM2_ESM.xlsx-Table_S5_GSEA_gene_signatures-Unnamed_76
Genes (6): H2BC12 H3C8 HPN JAGN1 PDE4B TP53

Column: 12943_2024_2022_MOESM2_ESM.xlsx-Table_S5_GSEA_gene_signatures-Unnamed_77
Genes (7): H2BC12L H4C1 HRH1 JAM3 KITLG PF4 TSPYL5

Column: 12943_2024_2022_MOESM2_ESM.xlsx-Table_S5_GSEA_gene_signatures-Unnamed_78
Genes (6): H2BC13 H4C11 ICAM1 JAML PF4V1 VIM

Column: 12943_2024_2022_MOESM2_ESM.xlsx-Table_S5_GSEA_gene_signatures-Unnamed_79
Genes (5): H2BC14 H4C12 ICAM4 LBP PIK3CD

Column: 12943_2024_2022_MOESM2_ESM.xlsx-Table_S5_GSEA_gene_signatures-Unnamed_80
Genes (5): H2BC15 H4C13 ICOSLG LGALS3 PIK3CG

Column: 12943_2024_2022_MOESM2_ESM.xlsx-Table_S5_GSEA_gene_signatures-Unnamed_81
Genes (5): H2BC17 H4C14 IFITM1 MCOLN2 PIKFYVE

Column: 12943_2024_2022_MOESM2_ESM.xlsx-Table_S5_GSEA_gene_signatures-Unnamed_82
Genes (5): H2BC21 H4C15 IFNAR1 MCU PIP5K1C

Column: 12943_2024_2022_MOESM2_ESM.xlsx-Table_S5_GSEA_gene_signatures-Unnamed_83
Genes (5): H2BC26 H4C16 IFNGR2 MDK PLA2G1B

Column: 12943_2024_2022_MOESM2_ESM.xlsx-Table_S5_GSEA_gene_signatures-Unnamed_85
Genes (5): H2BC4 H4C3 IL10RA MOSPD2 PPIA

Column: 12943_2024_2022_MOESM2_ESM.xlsx-Table_S5_GSEA_gene_signatures-Unnamed_86
Genes (5): H2BC5 H4C4 IL12B MPP1 PPIB

Column: 12943_2024_2022_MOESM2_ESM.xlsx-Table_S5_GSEA_gene_signatures-Unnamed_87
Genes (5): H2BC6 H4C5 IL15 MYD88 PREX1

Column: 12943_2024_2022_MOESM2_ESM.xlsx-Table_S5_GSEA_gene_signatures-Unnamed_88
Genes (5): H2BC7 H4C6 IL15RA NCKAP1L RAC1

Column: 12943_2024_2022_MOESM2_ESM.xlsx-Table_S5_GSEA_gene_signatures-Unnamed_89
Genes (5): H2BC8 H4C8 IL18 NOD2 RAC2

Column: 12943_2024_2022_MOESM2_ESM.xlsx-Table_S5_GSEA_gene_signatures-Unnamed_90
Genes (5): H2BC9 H4C9 IL18R1 OLFM4 RIPOR2

Column: 12943_2024_2022_MOESM2_ESM.xlsx-Table_S5_GSEA_gene_signatures-Unnamed_91
Genes (5): H3-3A IGFBP7 IL18RAP PDE4B S100A12

Column: 12943_2024_2022_MOESM2_ESM.xlsx-Table_S5_GSEA_gene_signatures-Unnamed_93
Genes (5): H3-4 IL1B IL6 PF4 S100A9

Column: 12943_2024_2022_MOESM2_ESM.xlsx-Table_S5_GSEA_gene_signatures-Unnamed_94
Genes (5): H3C1 IL1R1 JUN PF4V1 SAA1

Column: 12943_2024_2022_MOESM2_ESM.xlsx-Table_S5_GSEA_gene_signatures-Unnamed_95
Genes (5): H3C10 IL2RB MAPK1 PIK3CD SLIT2

Column: 12943_2024_2022_MOESM2_ESM.xlsx-Table_S5_GSEA_gene_signatures-Unnamed_96
Genes (5): H3C11 IL4R MAPK3 PIK3CG SRP54

Column: 12943_2024_2022_MOESM2_ESM.xlsx-Table_S5_GSEA_gene_signatures-Unnamed_97
Genes (5): H3C12 IL6 MAPK7 PIKFYVE SYK

Column: 12943_2024_2022_MOESM2_ESM.xlsx-Table_S5_GSEA_gene_signatures-Unnamed_98
Genes (5): H3C13 IL7R NFKB1 PIP5K1C TGFB2

Column: 12943_2024_2022_MOESM2_ESM.xlsx-Table_S5_GSEA_gene_signatures-Unnamed_99
Genes (5): H3C14 INHBA PLA2G1B RELA THBS4

Column: 12943_2024_2022_MOESM2_ESM.xlsx-Table_S5_GSEA_gene_signatures-Unnamed_100
Genes (5): H3C15 IRAK2 PPBP RPS27A TIRAP

Column: 12943_2024_2022_MOESM2_ESM.xlsx-Table_S5_GSEA_gene_signatures-Unnamed_101
Genes (5): H3C2 IRF1 PPIA RPS6KA1 TNFAIP6

Column: 12943_2024_2022_MOESM2_ESM.xlsx-Table_S5_GSEA_gene_signatures-Unnamed_102
Genes (5): H3C3 IRF7 PPIB RPS6KA2 TREM1

Column: 12943_2024_2022_MOESM2_ESM.xlsx-Table_S5_GSEA_gene_signatures-Unnamed_103
Genes (5): H3C4 ITGA5 PREX1 RPS6KA3 VAV1

Column: 12943_2024_2022_MOESM2_ESM.xlsx-Table_S5_GSEA_gene_signatures-Unnamed_104
Genes (5): H3C6 ITGB3 PRTN3 STAT3 VAV3

Column: 12943_2024_2022_MOESM2_ESM.xlsx-Table_S5_GSEA_gene_signatures-Unnamed_105
Genes (5): H3C7 ITGB8 RAC1 UBA52 XCL1

Column: 12943_2024_2022_MOESM2_ESM.xlsx-Table_S5_GSEA_gene_signatures-Unnamed_106
Genes (5): H3C8 KCNA3 RAC2 UBB XCL2
